Paper: PMC2928774
Gene lists read by software from the paper's tables and supplementary files (Rummagene). Names were converted to human gene symbols, whatever the organism studied; row order is not kept.

Column: 1471-2350-11-125.nxml--Gene_region
Caption: and each of these SNPs was then taken forward to multivariable analysis (see tables **2**)  Univariable and multivariable associations of obesity and diabetes SNPs with small for gestational age at term (allelic and genotypic) dataGeneFTOJAZF1KCNJ11LPLPFKPPTERSEC16BBDNF
Genes (34): SLC30A8, KCNJ11, HNF1B, LPL, NAMPT, PPARG, MC4R, ADIPOR1, SH2B1, KCTD15, INSIG2, WFS1, MAF, PFKP, ADIPOR2, NOTCH2, CTNNBL1, BDNF, MTNR1B, THADA, TCF7L2, MTCH2, GNPDA2, PTER, NEGR1, HHEX, JAZF1, MTMR9, FTO, ADAMTS9, SEC16B, TMEM18, CDKAL1, IGF2BP2

Column: 1471-2350-11-125.nxml--Unnamed_0
Genes (8): PFKP, BDNF, KCNJ11, JAZF1, SEC16B, LPL, FTO, PTER
